Source: Rummagene, which extracts columns of genes from supplementary tables. Genes are given as human symbols even where the study used another organism, and not in the table's order.

Genes (12): CCDC6, CD274, CD58, CDKN2A, ECT2, EXT1, F3, FOXO3, JAK2, MLLT3, TMPRSS2, TNFSF10
Column: oncoscience-01-0057.nxml--Gene
Caption: For that purpose, two imatinib-resistant clones harboring E255K and four ponatinib-resistant clones with the E255K/T**3**  Genes involved in stem cell pluripotency, drug resistance, signal transduction or cancer development, recurrently amplified or deleted in the presence of MS-5imatinibF3 vs E5CD274CD58ECT2TNFSF10CDKN2ACCDC6EXT1FOXO3JAK2MLLT3TMPRSS2

Paper: PMC4295758
